Paper: PMC3134127
Gene lists read by software from the paper's tables and supplementary files (Rummagene). Names were converted to human gene symbols, whatever the organism studied; row order is not kept.

Column: JAR2011-235754.nxml--Unnamed_0
Caption: Sirtuins have been identified (Sirt1–7) [25, 26], all with unique characteristics, functions, and localisations (**Table 1**)  The mammalian SirtuinsSIRT1SIRT2SIRT3SIRT4SIRT5SIRT6SIRT7
Genes (7): SIRT1 SIRT2 SIRT3 SIRT4 SIRT5 SIRT6 SIRT7
